Paper: PMC13672106 (part 1 of 4)
Gene lists read by software from the paper's tables and supplementary files (Rummagene). Names were converted to human gene symbols, whatever the organism studied; row order is not kept.

Column: 41594_2026_1876_MOESM4_ESM.xlsx-Sheet1-Unnamed_4; 41594_2026_1876_MOESM8_ESM.xlsx-Fig_1c-Highlighted_columns_are_plotted_in_the_Figure_1i
Genes (1505): ACADVL, MISO1, DYNC1LI2, SLC16A10, MMAB, MRPS15, ENDOD1, GABARAPL2, ATP5F1D, THG1L, ZNF703, ABAT, WDR82, ITGA1, MRPS11, KNOP1, RCN2, MRPL21, BCKDK, ABT1, SLC25A13, TMEM50B, CRIPT, EXOSC9, DDX17, ALDH6A1, QTRT2, PDPN, PLXNA1, POGLUT2, MATR3, ATAD1, TUBA4A, CDC42EP3, EXOC7, MSRA, QTRT1, TMEM254, PRTG, AURKB, CLTA, SNRPD3, CZIB, RPGRIP1L, XTBD1, ACSS3, ATPAF2, FKRP, TLNRD1, ATP5PO, PEX10, NDUFB1, NFXL1, NDUFS3, FKBP5, LGMN, MTERF4, NCR3LG1, CALU, MRPL39, RBBP4, TNFRSF19, FXYD5, YWHAZ, HDHD5, RHOU, FASTKD5, AGK, HAX1, CDH2, SLC46A1, XPO1, CACYBP, TMEM131, MRPL2, FLVCR1, TM9SF3, FBXO45, PSMD4, NAA15, HIBCH, EIF2B2, PREPL, SLC39A6, PTMA, ATXN2L, SERPINH1, PHAF1, CACNA2D1, H1-4, HSPA5, NUBPL, SLC39A14, DLAT, CDC42EP4, SURF1, CCT3, MTPAP, PKM, EEF1D, TMEM65, ST13, TOMM34, DDRGK1, RNF121, RDH13, IK, DNMT3A, ASAP2, NDUFA9, RAB5IF, TTC19, STX12, ACTR10, SQSTM1, PUM1, EWSR1, NONO, ACOT2, MTG2, MTNAP1, EIF3G, PRPS1, TMEM126B, POM121, ABCD3, UNC45A, AARS2, IDH3B, STRN, EFNA5, DCP2, PTP4A2, RPL22, SOD2, ITGA6, SLC1A3, CDC50A, COPS5, OSTM1, SEPTIN7, HSP90B1, DNAJA1, LAMP1, RPS3, PDIA6, TMEM43, TRAP1, UCHL1, UNCX, SLC1A5, CNNM3, ECI2, COX18, PC, QSOX1, TUBB1, FRMD8, MCAT, HMBS, FDX1, ENDOG, DACH1, PRDX1, VDAC2, VARS2, PGAP2, EEF1G, ATPSCKMT, SMC1A, DNAJC25, ZFP91, THOC1, CREG1, RAB3C, CRYZL1, MARS2, SDK2, PTPN1, NFS1, NDUFA6, NDUFS4, COL6A2, RPS19, BPNT2, ITGA4, CMTM6, PSMC4, SHMT2, ZMYM1, PDHX, HSD17B10, AIMP1, CALR, FLNB, QRICH1, EOGT, TSEN34, MRPL49, RCC1L, JPT1, ATP5IF1, NAA50, LMBR1, ECI1, ARG2, ARFGAP2, ATOX1, LMAN2, EMC3, PTPRU, AHNAK, TERF2IP, ECSIT, BTF3, PPIF, HACD2, DNAJB1, BRD4, COL5A1, ESF1, PAK4, UQCC4, DGLUCY, EXTL2, NUCB1, EPB41L3, SLC26A6, ATP5MK, MARCKS, SLC38A1, NME2, RARS2, MRPL18, ALDOA, DHCR7, PTMS, NDUFS6, ADAMTS1, COX7A2L, PRAF2, DNLZ, DNTTIP2, B3GAT3, LMAN1, C2orf69, MRPL24, TMEM231, ARHGAP26, CEP68, NUSAP1, IBA57, CSDE1, DNAJB12, SPRTN, DARS2, EFNA3, MT-CO2, EPS8, UBTF, POGLUT3, CD276, SNRPB, NOB1, CHCHD7, CTSB, NCAM1, CKB, MARS1, BCHE, LMAN2L, OAT, HDGF, OXLD1, IGDCC3, SDF2, YES1, ATP6AP1, MAPRE2, KGD4, METTL9, HLA-DRB5, SMIM10, NDUFAF3, GLRX2, HSPE1, METTL17, NDUFA13, HK2, ACO2, HMX1, TMEM165, RECK, GGCX, PYURF, PDE12, HSPD1, SLC2A8, AIMP2, RPS14, ATRN, SLC6A11, RTN4, ADD3, KHSRP, RPLP0, NOP10, HM13, SCO2, FTH1, FMC1, ATL3, PSMB7, NDUFB4, ANKS1A, NDUFS8, LETM1, NPDC1, MCFD2, TMEM258, ACAT2, GLUD2, JTB, CD46, SLC39A8, PEX14, SMIM12, TMEM237, RMDN3, DDX28, PALM, SLC25A24, RRS1, DYNLRB2, LARS2, PTCD3, PKP4, SPPL2B, SDC2, NAV1, MRPS24, CD99, FKBP4, TTLL2, UBA52, SPTBN1, DNAJC11, CNNM4, JPH1, SELENOF, SSR4, ATP5F1A, PSMD2, TFAM, HADHA, FASTKD1, HNRNPA1, RPRD2, SLC11A2, SAE1, ARPC3, RPUSD3, ODR4, IGF1R, ATP5MF, TM9SF1, TMX4, PCM1, CYBC1, DHRS7B, PDIA4, SND1, PRDX3, MRPL4, CPS1, CCDC12, PLOD2, SDHA, NLRX1, RGS19, CTDSPL, VPS13C, SERAC1, PNPT1, ANTKMT, PKD2, IDH2, VMA21, NAT14, CPT2, MTARC2, SLC25A28, EMD, THEM4, PGAM5, LARP4B, SLC25A20, USP30, TMEM70, MT-CYB, CLPX, PRORP, GUF1, MRPL58, MT2A, KARS1, MVB12B, DBT, XPNPEP1, TMEM59L, TM9SF4, MRPS22, PDSS2, DNAJC2, MEX3B, MRS2, LAMTOR1, MIA3, TPI1, SLITRK5, GCDH, NDUFB2, GCSH, LRP8, PVR, PIGK, CTTN, OGFR, POLDIP2, TMEM59, HSCB, RPS20, TSC22D4, MMADHC, CLINT1, MECR, PSMD11, SELENOT, PEX26, IGF2BP2, SGCB, TUBB, ALDH18A1, ERLIN1, TMEM160, PCDH10, SLC16A1, JUP, RNF217, GCN1, TAOK2, ADAM10, NIPSNAP3B, RPL11, COX15, FASTKD2, TMEM263, FARP1, OSBP, DDX3X, MRPS2, SUB1, NDUFS5, RAB37, NDUFB9, HELLS, GSTP1, COQ2, COLEC12, CYB5B, MMAA, SCD, NDUFB11, ISCA2, YRDC, PDK1, NGRN, AGA, FUBP1, NDUFAF4, TARS2, FLII, UQCRQ, DDX21, FXN, EEF2, EPHA4, AMOTL1, TUBB4B, FAM241B, ZMPSTE24, SEC63, MRPL15, SMIM10L1, HIBADH, APTX, PSMC2, NUDT8, EMC7, FLAD1, EXOG, DAP3, AFG1L, COX20, ADI1, LEF1, HAGH, DLST, CNP, HMOX2, SLC25A19, MCM6, ACTA1, SGPP1, TSLIG3B, BOLA3, LYPLA1, SAC3D1, EPHA5, HMGN1, SPCS2, VEGFB, NDUFV3, MYO19, SLC26A11, DNASE2, NUDC, TPM3, MLEC, RPL6, IVD, IARS2, COMMD7, PRKCSH, PET100, TRMT5, RBM14, CCT6A, EIF3A, COX5B, UROD, H3C1, SGF29, NAP1L1, P4HA2, MPP1, PPIH, EAF1, UQCC3, COL4A5, SSR2, NUP155, CDK1, NME4, RPA1, ILF3, YARS1, GOLGA7, PMPCA, PCBP2, EIF2A, MRPL55, DAG1, GSTK1, TMPO, RPL17, GRSF1, RRP1B, RPS25, MRPL19, PTPRS, SLC22A17, YWHAB, DDOST, GUCD1, ZRANB2, CNPY4, NCLN, MESD, NOCT, D2HGDH, ALDOC, PHB2, TIMM13, ACVR2B, UQCRH, NLGN1, ACADSB, MIPEP, NUDT6, SDC4, NFU1, LRIG1, LARP4, PDK3, AUP1, SPCS1, FADS3, API5, RAB6B, DMAC2, KIN, XRCC3, PGM1, TMED10, ANAPC7, EPB41, NDUFA12, CYB561D2, SF1, ABHD18, C1orf53, EARS2, EDEM3, KRT17, RPL5, EIF4H, SCPEP1, HDGFL2, SURF4, EGFR, PDP1, TMED3, CYP27C1, SLC16A2, PSMC3, GDF11, SLC30A9, GPR180, PNKD, ILKAP, EDEM2, ATP5F1C, DNAJA3, WRAP53, RPL15, ORMDL3, DSG2, STX17, KRI1, MRPL50, ALDH2, GLB1, UBE2C, ANGEL1, TST, LRPPRC, ZNF277, ZDHHC24, MRFAP1L2, SSR3, NARS1, RPP14, COA6, LSR, NRAS, SELENOO, CAMLG, UBA1, NUDT19, PRKCA, AASS, CCT7, MYH9, ACYP2, CXorf38, COQ3, ATP1A1, PCBD2, SLC7A1, NDUFS2, SLC12A7, FKBP9, NDUFS7, PITPNA, HNRNPK, P4HB, SLC25A23, AS3MT, USP8, PPP5C, PDF, NPM1, DCTN5, P3H4, SEC11C, MRPL38, TCP1, NDUFA8, RPL36, HNRNPU, HNRNPAB, POLR1C, PPIA, SLC9D1, TMX3, GPAA1, MAN1B1, PGRMC2, SLC15A4, TECR, GNPTG, SYNGR2, GJA1, PSAP, SLC7A6, CHCHD3, TMEM141, ITM2C, TMEM256, TOLLIP, RPL13A, TM2D3, ABCF1, FKBP10, CKAP5, MRPS18B, MAP4, KDM1A, IDE, SRP68, CPOX, ANXA2, TIMM23, HPX, CCDC93, OSGEP, SLC35B1, RPEL1, UQCRC2, MDH2, SDHD, EFNB2, MICU2, ADIPOR1, SYNJ2BP, ZNHIT6, RBM42, MPDZ, TUBG1, SUMF2, ABCC4, ARPC2, KIF4A, CMAS, MGME1, TMED5, BZW1, SCO1, TPT1, RPS16, ALYREF, PCYOX1, SLC25A4, FKBP1B, TMEM222, PCDH9, DNAJC30, VIM, ACOT13, RPL29, COL4A2, PATJ, ALDH4A1, VAT1, SCAMP3, ATIC, GARS1, FH, DEK, TMEM181, POLG, GOT2, CPE, RAVER1, NDUFC1, RFT1, TMEM223, TPD52L2, PTK7, FAM171B, TMEM184B, H2BC12, MICU1, APOE, BAK1, SLC38A2, PSEN2, TMEM41B, RPL26, MTERF2, PTPN2, MSN, CANT1, INSR, FADS1, CISD1, SPCS3, NIP7, STUM, SDHB, TMEM69, XRCC6, THOP1, SELENOK, C8orf82, SUCLG2, SLC25A11, GPS1, DISC1, HSP90AB1, TXNDC15, ARL6IP5, MRPS7, HOXA5, TRMT1, STARD7, RPS6KA3, SLC35C1, FLRT3, GLMP, FXR2, GNB1, ATP5MG, IDH3G, MCCC2, ABRACL, MRPL3, TUBB2A, RFLNB, RPS27, HIGD1A, SLC3A2, SRP9, NDUFB10, MYDGF, MET, GAPDH, HACL1, UBL5, STX4, MTHFD2, GOLGB1, KPNA6, EMC1, NOA1, FAM8A1, PHB1, CNNM2, WNK1, IDH3A, GFER, NDUFV1, BOLA2, DGCR2, YARS2, FYTTD1, MAP4K4, H4C1, MAN1A2, MYBBP1A, BPHL, CIAO2B, CCT4, EZR, DHRS4, SF3A3, LIPA, MCCC1, FKBP1A, EEF1B2, ATP5ME, MRPL42, NLN, HNRNPL, VDAC3, PTPRF, ACAD10, TIMM50, UQCC2, CALCRL, ACP6, TIMM17A, PLD3, TIMM8A, HNRNPH1, ACAA1, LRCH4, KRT5, MRPS35, ENSA, WDR75, RPL38, ACTG1, CKMT1A, CCDC90B, PRKAR2A, NANS, MRPL12, PSMD6, DENR, TUFM, ERP29, CTNS, CES3, TIMMDC1, SFXN1, SET, COQ8B, EBNA1BP2, LRRC4B, PCCB, APRT, PLK1, A2ML1, MZT2B, PYCR2, C1QBP, RRBP1, VWA8, SUGCT, PCMT1, EPHA7, MRPS27, HNRNPD, FOXRED1, PCNX3, EFNB3, ABHD10, ALDH1B1, LONP1, ABCB8, NT5DC3, FAR1, POLA1, PTGR3, TUBA1B, MIX23, SLC12A4, HTATSF1, NDUFAF2, CNPY2, SLC33A1, UBE4B, GPD2, FZD2, OSGEPL1, STOML2, SAP18, CBS, CRLF3, SERBP1, THNSL1, SPART, COX11, VPS13A, MIMS1, TYMS, GOLGA5, HSD17B4, GTPBP6, OTUB1, DIABLO, FSTL1, ARHGAP10, GPT2, SLC1A4, BCKDHB, TLN1, RELL1, TXN, FZD7, TMEM209, EIF3B, PARVB, KSR1, YWHAQ, MRPS30, ETFDH, TMEM135, SYNGR1, EEF1A1, SNX6, PRDX4, GPR107, SLC25A5, CCDC51, COX6C, PAF1, LGR4, MRPL14, PARP1, SDF2L1, SORL1, LYRM9, SAMM50, MRPS10, CTNND1, NID1, ADCK1, KRT14, ALDH9A1, KRT1, UQCRB, HSPA13, PPA2, METTL8, SUCO, XPNPEP3, SUCLG1, WDR83OS, ERLEC1, TAF9, GTF2A1, UQCRC1, RPS24, COX6A1, AIFM1, NARS2, CALD1, SRSF3, GFM1, SIRT3, SDCBP, MRPS5, ERCC1, NRP2, DENND11, NDUFAF1, GPC3, WDR77, NDUFB6, ACTB, NDUFB8, TYSND1, PQBP1, WDR6, MAP2K4, MRPL37, CSTB, SNRPA1, STARD3NL, GNAQ, TRAPPC1, NCAPH, CDK2AP1, FASTKD4, RABEPK, TFRC, MARK2, MRPL16, FEN1, CYC1, BCKDHA, ACSS1, HPS6, OGDH, FAM162A, GADD45GIP1, PTGES3, YME1L1, SSBP1, GCAT, RMDN1, EIF4G2, MFAP1, EIF4E, NOTCH1, H2AZ1, SLC35E1, DECR1, GAS6, SOAT1, IGSF8, STX8, CRYGD, PRPS2, SLC50A1, SF3A1, PTBP1, SDF4, TMED7, PDHA1, SARDH, OXCT1, SLC39A10, SLC25A3, NSUN2, CERS2, NIPSNAP3A, EDF1, RPL9, HERPUD1, NDUFAF7, GNPNAT1, FUCA2, GRPEL2, H1-0, TAGLN2, TMEM47, CDKAL1, DNAJC10, OXSM, ALG8, ATP5F1B, MAN2B1, EMC4, ACER2, CUTA, RTN4IP1, RNF170, NDUFV2, LRP2, HERC2, COX6B1, CTSD, ACAD8, TXN2, HINT2, OXA1L, MTARC1, SFXN4, MTHFD1, GSR, CHRNA5, KRT2, AGPS, RPUSD4, PTPMT1, ATP5MC3, PRDX5, DTNB, TIMM8B, COX5A, TMEM126A, BDH1, PHYH, NSDHL, UNG, ECHS1, NDUFA2, PTGES2, SARS1, DMAC1, MRPL1, CIAO1, BCL2L11, RPL18A, RPL19, PRDX6, ORMDL2, FDX2, CS, BPNT1, NSA2, LAMC1, GLYCTK, PROCR, NPC1, EXOSC7, IL10RB, PNPLA8, G3BP1, AKAP13, NTN1, LAGE3, WARS2, TSFM, GNG12, SLC29A1, ARFGAP3, SEC22B, PAPOLG, NAXE, COL2A1, MRPL22, AKAP12, GALC, SDHC, PNPO, MTHFD1L, INTS3, RPS15A, PDHB, MTCH1, MRPL52, PEBP1, MRPS6, NDUFAF5, LDAF1, ETFA, TMUB1, FLYWCH2, MICOS13, RNF5, HBD, NAPA, PCCA, SUPT3H, APPL1, ATP6AP2, ERP44, TBL1XR1, CHORDC1, ARMC1, MRPL41, MRPL47, OSBPL5, PGAP4, PPT1, ROCK2, NEURL4, PAWR, TNFRSF10B, SLC39A7, SPTAN1, OS9, ACTG2, SEPTIN9, P4HA1, CTSA, RBM45, AUH, CASKIN2, DLD, LAP3, UQCRFS1, SRSF5, B4GAT1, MALSU1, REXO2, MBOAT1, WARS1, COL6A1, RNF41, UFSP2, RAP2A, RPL28, MAN1A1, EPB41L2, VAC14, SF3B4, DCD, PTRHD1, ATAD2, DNAJB6, RFC5, RCOR1, HARS2, SEC61B, SCAMP2, MLST8, G3BP2, ULBP2, MLYCD, FASTK, PSMG2, BCS1L, YIPF5, ECH1, MRPS12, CDK5RAP1, GTPBP8, SEL1L, MRPS9, DARS1, COX16, SIRPA, SRP14, NIPA1, POMT2, ACAD11, TMED1, ADAM22, MTRFR, RDH11, PSMB6, APLP2, MBOAT2, RPL27A, AMOT, SF3A2, PLOD1, NSUN5, P3H3, EGLN1, LRRC59, PIGP, TOMM70, MRPS18A, MYO1C, SLC25A15, NNT, PPTC7, CMC2, PDIA3, HACD3, CMC1, CITED1, TAPT1, CLPP, SLC7A5, EFNB1, STT3B, PDIA5, ASAH1, DOP1B, TMEM50A, GON7, HCCS, TMEM143, EPHA2, TWNK, TRABD, HNRNPA2B1, AK4, OTULIN, POFUT2, TOMM22, HIGD2A, RTN1, FXYD6, HYOU1, LRFN1, SEC11A, TMCC3, ELOVL4, BAX, MRPL46, TMEM186, KRT9, NECAP1, NPC2, POLR3A, HK1, ALB, ACAT1, KIRREL1, MAPRE1, CYP51A1, FPGS, ASPH, GNL3, TXLNA, NCOA4, TTC17, KRT10, TM2D1, SLIT2, MGST1, MGST2, OCIAD1, CLCC1, ALKBH1, TERF2, PFN1, WNK3, VPS4A, SUPV3L1, TUT7, ATRAID, TOP1, NUCB2, SLC25A16, P3H1, TCTN3, ZDHHC13, ATP5PB, EIF2S3, ATP6V1B2, PCK2, POLR2C, MXRA7, HGS, COQ7, GNG4, COX4I1, SLC25A10, MRPS28, NIPSNAP1, HSPA9, COPE, RSL1D1, HNRNPA3, TPP1, AHCYL1, VDAC1, GPATCH4, FASTKD3, PMPCB, FASN, NDUFAB1, ZNF503, ATP5PF, SNX2, PLA2G15, ROMO1, GATB, PRODH, IARS1, MACROD1, CENPW, DDTL, HSPA8, PM20D2, ATPAF1, TMED2, TRMT10C, FARS2, GUSB, PCDH7, GATD3, RPN2, NHP2, TPX2, CLTC, MIF, TM9SF2, PLEKHG3, FCHO2, STEAP3, RPA3, PIGS, ESYT1, NDUFA11, STC2, LRIG2, RAD23B, MARCKSL1, CHCHD4, ARLN, MARCHF5, UBE2V1, PPP6C, SIRT5, SNTB2, PSMB5, FLNA, ANXA6, ACSF3, OGA, KCNAB2, ERGIC1, MRPL17, TKT, MOB4, HSDL2, LACTB, TOR3A, SLC25A32, RPL18, POLR1F, MCL1, PPFIA1, CD55, RPS21, HMGCL, JPT2, GLG1, PGRMC1, GLUD1, CISD2, DNAJB4, CANX, NADK2, DAD1, NDUFAF6, ERO1A, TMEM67, RPN1, ATP5MJ, PTCD1, AK2, QSOX2, TOMM40, CHDH, THAP12, SLC25A6, TAF12, ANO10, LRP6, USP1, RIDA, ADO, TXNL1, SKP1, NOMO3, YIPF3, ANKRD17, NAP1L4, HBA1, SSBP3, MCU, STEEP1, TNFRSF12A, PA2G4, GLRX5, POLRMT, ALAS1, PRRG1, MBNL1, TMED4, RER1, SLAIN2, F11R

Column: 41594_2026_1876_MOESM5_ESM.xlsx-Sheet_1-Unnamed_1
Genes (107): TWNK, AFG1L, NADK2, ACAT1, BCKDK, GRSF1, MTPAP, NDUFAB1, NUBPL, MRPL46, NOCT, PCCA, ACAD8, CPT2, METTL8, NT5DC3, GPT2, PTCD3, MRPL49, ATP5IF1, DLAT, MMADHC, BOLA3, PMPCA, PYURF, OXLD1, HARS2, UQCRC2, HADHA, ATP5F1B, MRPL19, FPGS, ACADVL, C1QBP, MTERF4, MRPS5, COQ7, TMEM65, PDP1, LRPPRC, RPUSD4, LAP3, PREPL, NDUFS6, OGDH, HDHD5, ALDH2, MARS2, FAM162A, CLPP, CDK5RAP1, METTL17, FASTKD2, NDUFV3, NIPSNAP1, HSPA9, RCC1L, PDHA1, PTRHD1, COX5A, PCCB, MRPS2, BDH1, CYP27C1, ETFA, ECHS1, MRPS35, CPS1, NDUFAF7, ALDH18A1, MRPS9, HSPD1, FASTKD4, IDH2, MIMS1, GCDH, TRMT5, PRDX3, PDSS2, CLPX, IDH3A, HSCB, TFAM, MMAB, MRS2, GLUD2, ATP5F1D, GUF1, MGME1, PMPCB, AUH, PDK1, ACSS3, GLUD1, DLD, TUFM, COQ3, DDX28, SLC30A9, XPNPEP3, DNAJC30, THEM4, HIBADH, RPUSD3, OXSM, MRPS22, AARS2

Column: 41594_2026_1876_MOESM6_ESM.xlsx-Sheet1-Unnamed_1
Genes (878): ISCA2, NDUFB5, MRPS6, MCL1, CBR3, ECHDC1, TSFM, MRPL49, FDPS, GPD2, SELENOO, COA3, ACOT13, MTX2, GSR, ALDH1L2, NDUFA11, PTCD1, MACROD1, SDHAF2, SUGCT, COA4, MRPL13, TIMM50, PDK1, NUDT6, MTFMT, REXO2, TRMT61B, COMTD1, YRDC, DLAT, PRDX3, HSPD1, HMGCL, RARS2, GPT2, CLPX, MCUB, ATP5F1B, DAP3, SPATA20, NIPSNAP1, APOO, ATP5PB, LETMD1, CPT1A, PTRH1, MPC1, MRPL51, MRPL18, MT-CYB, COX11, ACADVL, SETD9, PXMP4, ACADM, FASTKD3, SND1, PDHB, FH, MTFR1L, DTYMK, GTPBP10, PYURF, TRNT1, ARL2, NDUFAF5, APEX1, PDHA2, DNAJC11, MRPL39, DDX28, UNG, QTRT1, TIMM44, GADD45GIP1, NARS2, HIGD2A, UQCR10, MTO1, MGARP, DBI, SLC25A44, BCL2L1, PTPMT1, HIBCH, MRPL14, MTHFD1L, ARMC10, NDUFB4, RHOT1, MRPS34, GLS, TFB1M, TMEM186, PUSL1, LRPPRC, IDH3A, LACTB, GCAT, MRPL2, SCP2, ETHE1, SFXN3, AURKAIP1, TMEM126A, TMEM205, MRPL24, CYB5R3, PRDX2, MGST1, CYCS, CLYBL, C2orf69, SLIRP, OCIAD1, OXA1L, PLGRKT, THG1L, MTIF2, TTC19, COX5B, NDUFB11, MAIP1, NIT2, NDUFA3, SCO1, PARL, POLDIP2, HIBADH, NDUFAB1, VWA8, MTRF1, MIGA1, MT-ND6, ALDH2, CYC1, MIMS2, LYRM4, SUOX, MMAA, NDUFS7, AK2, TACO1, CHDH, RDH14, COQ3, IDH2, ATP5PF, CHPT1, SPG7, PNPLA8, UQCRC2, PNKD, OXLD1, SLC25A13, MPST, NDUFS8, MIEF2, DHX30, MRPL33, TMEM11, NME6, FUNDC2, SLC25A43, OPA1, DLD, APOOL, PRXL2A, TRMT10C, COX7C, TOMM40, MICU1, PRDX5, NDUFB2, MRPL28, RBFA, TOMM22, XPNPEP3, MPV17, SLC25A15, FUNDC1, SLC25A5, SFXN2, GATB, TIMM10, MRPL16, NME4, ETFRF1, SOD2, FASTKD4, OXCT1, COQ9, CHCHD7, IVD, NDUFS2, MRPL17, TIMCC, RMDN3, MRPS2, MRPS26, AK4, CHCHD3, MRPL22, MRPS10, UQCC1, METAP1D, SFXN4, SLC25A29, ACLY, MRPS12, CLPP, MT-ATP6, SLC25A26, ATP5IF1, CRAT, GHITM, NDUFAF3, OMA1, ATP5F1A, TST, SDHAF4, DNAJC30, ABCB10, NDUFA13, MFN1, TMEM126B, AK3, SPR, DCXR, PAICS, MRPS17, GUF1, GTPBP3, MRPS31, SDHAF3, HTRA2, SLC25A21, ALDH9A1, FBXL4, ATPAF2, GRPEL2, TRMU, HADHB, VARS2, MRRF, ISOC2, MRPL45, PTGES2, MTHFS, HSD17B4, TOMM40L, CKMT1A, MRPL42, HTATIP2, MRPS30, MRPL3, THEM4, UQCC3, ALDH18A1, PDHX, MRPL46, NDUFB1, NDUFS6, RDH13, MGME1, GARS1, HSD17B8, OXNAD1, NADK2, NDUFAF6, MRPL47, ACADSB, SLC25A20, NDUFV3, PET100, HSPA9, DCAKD, SDR39U1, MAVS, MRPS18B, HINT3, SDHB, HDHD5, MCAT, MAOA, MRPS14, COASY, CISD1, MTPAP, NDUFA5, PRDX4, CLPB, YME1L1, CCDC127, VDAC1, ISCU, PDP1, CPOX, MTFR1, SLC25A42, COX14, COX7A2, TOMM70, MRPL53, FAHD2A, COX6B1, DHRS7B, SIRT3, COX5A, TMEM70, ADCK1, MRPL1, ALAS1, ACP6, HDHD3, GSTK1, RPIA, BCKDHA, NIF3L1, MRPL57, NDUFAF2, THNSL1, LONP1, MRPS11, DHRS4, NIPSNAP3A, MRPL12, DGLUCY, MT-ND3, DHODH, TFB2M, ACAA1, TIMMDC1, NDUFA7, DARS2, MICOS13, L2HGDH, MRPS21, FHIT, MRPL23, MICU2, CMC1, MT-CO1, NDUFS3, SMIM20, TIMM22, MDH2, C1QBP, DECR1, ACAD10, PEX11B, CHCHD5, MRPL4, CHCHD1, BCKDHB, DHRS1, LYPLAL1, SLC25A52, PREPL, ACAD9, COQ8B, SLC25A36, IDE, METTL8, LIPT2, NSUN3, SLC25A33, PC, MRPS16, COQ7, CHCHD2, RMDN1, NUDT19, GRPEL1, COX19, UQCR11, MTERF1, AFG1L, HSDL1, MCEE, SLC25A38, ETFB, PMPCB, DMAC1, MPV17L2, ABAT, PRORP, NFS1, TMLHE, HSPE1, ECHS1, ATP5F1D, SUCLA2, ETFA, GLOD4, ANGEL2, NFU1, YBEY, ALKBH7, PDHA1, FDX1, CCDC51, ATAD1, C6orf136, NDUFA10, NDUFAF1, LYRM7, YARS2, MCCC2, GFER, MRPL55, MSRB2, OGDH, COX17, PDSS1, NUDT5, MRPL54, ACAT1, COQ5, ARF5, TOP3A, PTCD3, SMIM8, MALSU1, GPAM, MRPS28, NDUFAF4, UQCRQ, NIPSNAP2, TARS2, ECH1, MRPL37, SPRYD4, MRM2, DNLZ, SYNJ2BP, ABHD11, SLC25A23, DNAJC19, ECSIT, DGUOK, POLG2, MRPL15, PDF, CS, TRMT5, NSUN4, ALDH5A1, PDK3, TIMM8A, ATP5MG, PITRM1, TRUB2, EARS2, STX17, CPT2, MCU, NUBPL, PDSS2, DBT, MRPS33, HEBP1, TXNRD1, HINT2, BCS1L, CCDC90B, COMT, OXSM, NUDT8, MRPL35, ISCA1, AASS, SLC30A9, ATP5PD, NDUFV1, HARS2, TIMM21, PRDX6, PDPR, PCBD2, WARS2, D2HGDH, MRPS22, CPS1, MRPS23, VDAC3, NNT, FDX2, MRPL34, SLC25A28, SUCLG1, SLC25A19, RAB24, FASTKD1, TIMM10B, ECI1, SLC25A14, SLC25A6, TXNRD2, SLC25A4, SHMT2, MRPL19, CMC2, NDUFAF7, IARS2, AGPAT4, MICOS10, GDAP1, MRPS25, BAK1, MFN2, NAXD, MRPL20, SCO2, MRPS27, NDUFB7, DLST, FASTKD2, HCCS, EXD2, RPUSD3, NDUFB10, TOMM6, GRSF1, GFM1, CBR4, MRPL10, STARD7, SSBP1, MMUT, MFF, PRKACA, MRPS15, LIG3, GRHPR, COA6, COA1, AKR7A2, FMC1, ERAL1, FLAD1, ALDH1B1, MRPS5, SLC25A32, ALDH3A2, IDI1, ABHD10, PCK2, CARS2, MRPS7, MIEF1, FKBP10, SLC25A22, COX4I1, HSCB, TEFM, TXN2, LACTB2, KARS1, LARS2, TIMM9, COX6A1, SLC25A11, NAXE, MMAB, SLC25A25, MTERF3, PLPBP, ACSF2, MIGA2, ARMCX3, ACSF3, ACADS, ACAD11, ATP5MF, FECH, MTCH1, NLRX1, SLC25A24, ALKBH1, OPA3, ABCD3, PGAM5, PISD, GPX1, EXOG, GCSH, HSD17B10, PDE12, KYAT3, ELAC2, MT-ND1, NGRN, ATP5F1E, TFAM, TIMM23, LYPLA1, SFXN5, CAT, COX20, ME2, TOMM7, OAT, HADH, NOA1, ACSS3, SURF1, C8orf82, MIMS1, MTRES1, NLN, DMAC2L, IMMT, EHHADH, COX15, MRPL50, MRPS9, AIFM1, MTX1, MTHFD2, PXMP2, GATC, MPC2, PAM16, HADHA, RSAD1, RHOT2, MTIF3, HAGH, UQCRH, AMACR, ENDOG, TIMM17A, MRPL43, ACSS1, NSUN2, GOT2, STOM, NDUFA12, SARS2, GLUD2, AADAT, SLC25A1, MTARC2, UQCC2, MTG1, MTFP1, MRPL40, PPA2, DNAJA3, TRIAP1, MYG1, STOML2, ALDH7A1, QRSL1, AARS2, ACOT9, TRMT1, GLRX2, MTERF4, FPGS, SLC25A12, MT-ND4, TIMM13, MRPS18A, PMPCA, SFXN1, FAHD1, MT-CO2, GFM2, CDK5RAP1, GSTZ1, MRPL44, AFG3L2, ALDH6A1, RTN4IP1, BCL2L13, MRPL11, ACAD8, PGS1, PDP2, MCCC1, PPTC7, TMEM65, PTRH2, CYB5B, OSGEPL1, BCL2L11, NDUFB3, COQ6, SLC25A30, HSDL2, MT-ND2, MCUR1, RIDA, MRS2, PYCR1, AGPAT5, LETM1, NDUFS5, QDPR, SDHA, MRPL41, USP30, CHCHD6, SLC25A10, SUPV3L1, RMND1, DUT, RPUSD4, IDH3G, SUCLG2, ANTKMT, NDUFC2, PYCR2, TAMM41, MARCHF5, TDRKH, FKBP8, RCC1L, GUK1, NME3, BPHL, UQCRFS1, SDHC, ATP5PO, SNAP29, MRPL38, MRPL21, MTX3, MTG2, TWNK, MOCS1, GLRX5, ATPAF1, MRPL58, COX16, ACAA2, SLC25A35, ACSL1, FIS1, MUL1, BOLA3, PPOX, TUFM, SLC25A3, BAX, LIAS, MRPS18C, METTL17, COQ8A, TMEM14C, DIABLO, TIMM17B, LYRM2, MECR, MRPL9, POLG, PNPO, DHTKD1, COX7A2L, FAM162A, NTHL1, ABCB7, ETFDH, NDUFA2, NDUFV2, TMEM143, PET117, MRPL32, PARK7, NUDT9, SIRT5, NDUFA6, ABCB8, ALDH4A1, SERAC1, MTRF1L, CHCHD4, PNPT1, MLYCD, PARS2, UQCRB, FOXRED1, MT-ND5, AUH, MRPS35, PCCA, TOMM20, FASN, MRPL52, COXFA4, ECI2, METTL15, TIMM8B, NDUFB8, LAP3, BCKDK, TSPO, IDH3B, PUS1, MRM3, GCDH, NDUFB9, TRAP1, ROMO1, MYO19, COA7, HTD2, ARG2, NT5DC2, OGDHL, CROT, SLC25A40, GTPBP6, MIPEP, COQ2, MT-ATP8, CKMT2, MGST3, FDXR, PHB2, MISO1, VDAC2, SAMM50, FXN, ACO2, ATAD3A, TRMT2B, MRPS24, MRPL27, MTCH2, PPIF, ATP5ME, BCAT2, IMMP2L, LDHB, POLRMT, GLDC, GLS2, TOMM5, NT5DC3, IBA57, NIT1, NDUFB6, PDK2, AGK, HIGD1A, SPTLC2, FASTKD5, MRPL48, NDUFA9, UQCRC1, BID, MTARC1, COX6C, TIMM29, MRM1, CRYZ, ACOT2, NDUFS1, COX10, FARS2, ATP5MC1, ATP5F1C, MTFR2, TMEM177, ATAD3B, BOLA1, GLUD1, NDUFA8, AKAP1, MARS2, PTCD2, NDUFS4, PCCB

Column: 41594_2026_1876_MOESM7_ESM.xlsx-Part_2-Unnamed_1; 41594_2026_1876_MOESM11_ESM.xlsx-Fig_4_b-f_distribution-Gene; 41594_2026_1876_MOESM11_ESM.xlsx-Fig_4_b-f_heatmaps-Gene; 41594_2026_1876_MOESM21_ESM.xlsx-SD_Ext_Data_Figure_8_b-Complexome
Genes (932): ALDH3A2, MFF, RDH13, OXCT1, PDSS1, TMEM205, SOD1, DHRS4, MCL1, FUNDC2, C6orf136, MRPS33, MRPS23, GDAP1, ISCU, TRIT1, MT-ND5, MRPS31, FHIT, COX7B, MRPL33, SLC25A52, ABHD10, PTRH1, PDE12, MTIF2, ALDH9A1, UQCRFS1, MTARC1, TRNT1, ATP5IF1, SLC25A14, MICOS10, SPTLC2, NDUFB5, PNKD, ETFB, PYCR2, UQCC3, TXNRD2, ADCK2, ALDH1B1, SDHAF2, RFK, HIGD1A, ACSF3, LETM1, NDUFS1, XPNPEP3, RMDN3, TIMM8A, APEX1, IMMP2L, COXFA4, MCUB, IDI1, IDH2, NDUFA9, COA3, SFXN2, SUCLA2, TIMM13, HSD17B8, PARK7, NDUFS2, SFXN4, GFER, SLC25A16, MRPS21, MT-CO2, ABHD11, PTCD3, MCAT, MRPL19, MFN1, COA6, REXO2, TIMM10, NDUFAB1, MRPL22, TIMM10B, TDRKH, HTRA2, TEFM, MGARP, MRPL27, ATP5MJ, MTFP1, GADD45GIP1, PYCR1, SLC25A42, SLC25A46, ACACA, CRLS1, ABCB7, MRPL42, NDUFB3, SUGCT, MTG2, PPM1K, SPATA20, PDK3, GSTK1, PRDX2, DNAJC19, ATP5MF, MACROD1, ATP5MC3, MRPS17, MARCHF5, MRPS2, COQ4, FBXL4, ALDH6A1, COX5B, SUCLG1, CCDC127, NIPSNAP1, MLYCD, DNAJA3, DHX30, IARS2, SFXN5, LYPLA1, MECR, NNT, NIPSNAP3A, HADH, ATPSCKMT, SDHA, GLOD4, PC, NDUFA5, PPTC7, NDUFA13, IDH3G, MAOA, AGK, ENDOG, C1QBP, COA7, COA1, ETFBKMT, RDH14, COX5A, TACO1, TIMM22, DGUOK, MRPL34, NDUFA8, SUPV3L1, MUL1, TFB1M, ATPAF2, TIMM8B, CBR4, MRM1, NDUFS5, METTL15, CMC1, MRPL4, MRPL21, ALDH2, STOML2, MRPL41, DLST, OSGEPL1, TRMT61B, NDUFS6, SND1, ATP5PF, AKR7A2, SPG7, POLG2, GTPBP3, FASTKD3, CHCHD7, TFB2M, ROMO1, NT5DC3, IDH3B, PET117, FASTKD4, PTCD2, NDUFB10, FH, TSPO, UQCRC2, TOMM34, RTN4IP1, NDUFS4, ETFA, TOP3A, BNIP3L, PDHX, MRPS25, GATB, UNG, RARS2, PDPR, C15orf61, ME2, MRPS9, PAM16, PMPCB, LIPT2, ETFDH, DHODH, BCL2L13, MICU3, PXMP4, MTRFR, GPT2, YBEY, CPOX, SLC25A6, MCCC2, NAXE, FKBP10, SLC25A38, SPRYD4, COX14, HSD17B10, GARS1, MICU2, DECR1, COQ3, GFM2, PRDX4, POLG, COQ5, TMLHE, NDUFB6, C2orf69, IBA57, MRPS35, NDUFA7, SLC25A10, FASTKD5, NDUFAF5, TTC19, FAM162A, ATP5ME, ACAD10, TOMM22, COX7C, CHCHD1, PRELID1, BID, ACAD9, DNAJC30, GRPEL1, MRPS11, CCDC51, RHOT1, FPGS, SLC25A12, MRPS34, HARS2, COQ10B, SMIM20, PYURF, USP30, PDSS2, OCIAD1, COX6C, TOMM70, DNLZ, MGST1, SLC25A5, COX11, ELAC2, MICU1, AFG3L2, MTRF1, COQ2, MRPS30, ACSS1, METTL17, HEBP1, MT-ND1, BOLA1, PDP1, THNSL1, CARS2, FAHD1, MIPEP, SSBP1, SLC25A40, GLS, LYRM4, ABAT, NDUFV2, MIEF1, GRSF1, NLRX1, ALKBH7, MRPS10, HIGD2A, STARD7, NME3, SHMT2, COMT, HIBADH, ALDH18A1, HADHA, MRPL47, MRPL16, GPD2, PDK1, NDUFC1, KGD4, SLC25A32, OGDHL, SELENOO, NDUFB2, DHRS1, DAP3, MRPS16, UQCRH, MPC2, FDXR, TRAP1, OXNAD1, CROT, ATP5F1D, NME4, RMND1, HSDL2, CHCHD6, VARS2, MRPS24, MRPL23, COX20, NDUFV3, UQCRB, SLC30A9, PITRM1, SPR, ECH1, SLC25A30, SIRT5, NME6, ALDH4A1, MRPS15, LARS2, PLPBP, WARS2, TIMM44, MRPS6, RPIA, SLC25A28, AURKAIP1, MRPL55, MT-ND2, MRM2, SCP2, TRMT5, TOMM20, VWA8, ERAL1, SMDT1, NRDC, EXOG, MTRF1L, NDUFS7, NIT1, UQCRQ, NAXD, COX15, QTRT1, BOLA3, CPT2, ATP5F1E, GPX4, MTHFS, NOCT, NDUFA6, DLAT, ACOT2, MRPL38, SLIRP, MRPL57, MRPL13, ACADSB, PTGES2, ATP5F1B, MTFR1, MPV17, FECH, ARF5, FUNDC1, MOCS1, TMEM14C, ARL2, NDUFAF8, HSPD1, DARS2, CBR3, MRPL12, AFG1L, GTPBP6, MDH2, ECI2, LYPLAL1, BCAT2, MRPL32, SDHC, PET100, NDUFA11, HMGCL, TAMM41, ACADM, MRPL44, MRPL37, NOA1, BCKDK, GOT2, AKAP1, AHCYL1, GCAT, OXA1L, SCO2, MRPL39, TFAM, MTFMT, SLC25A20, FARS2, ACSF2, IDE, DLD, HSPA9, MRPL49, PARS2, ACP6, SLC25A11, COX7A2, PDF, L2HGDH, AK4, PRDX5, NIT2, NIPSNAP2, AUH, NSUN2, CLPX, ACOT9, MGST3, COQ9, HDHD5, OPA1, MRPS7, MSRB2, RPUSD3, NDUFAF2, ATP5MG, MTERF4, ABCB8, HEMK1, NDUFAF4, MTX3, ANTKMT, SLC25A24, ALDH7A1, TMEM126B, CRAT, RCC1L, DBI, EARS2, MT-ATP8, MRM3, COX7A2L, ATAD3A, ATP5PD, BAX, PEX11B, NDUFB9, UQCR10, IMMP1L, BCL2L2, KYAT3, PRDX3, ISCA1, CYB5B, DUT, MTERF2, AK2, NUDT6, AIFM1, SCO1, GHITM, EHHADH, MTARC2, GRPEL2, SLC25A3, LDHB, MIGA1, GATC, MTG1, FIS1, TMEM143, BPHL, MIX23, COQ8A, DHRS7B, ATPAF1, NIF3L1, TIMM9, KARS1, COX18, FXN, RMDN1, PRKACA, MTPAP, PARL, MMAB, GUF1, FAM185A, PUS1, NADK2, MRPL30, BCL2L1, ECSIT, FASTKD1, MTFR2, PDHA1, CHCHD3, PUSL1, MRPL43, PTPMT1, GLDC, MRPS18C, IVD, TIMM50, ACSL1, MTO1, POLDIP2, TOMM40L, ABCB10, TMEM70, NDUFB1, MRPL35, FASTKD2, SLC25A21, TMEM177, MICOS13, PDP2, UQCC1, CHCHD2, CDK5RAP1, GRHPR, TRMT10C, PISD, MTCH2, ATAD1, LYRM2, MRPL58, PTRH2, FDPS, SLC25A13, HINT3, NDUFA2, THEM4, AARS2, TIMCC, SNAP29, MT-CO3, VPS13D, GPX1, MRPL17, BCS1L, NDUFS8, MPV17L2, MRPL18, HSDL1, SDHB, FLAD1, SETD9, TRIAP1, NDUFB4, CYC1, MAVS, AGPAT5, ALDH1L2, HINT1, RNASEH1, NDUFA3, VDAC3, IDH3A, ANGEL2, CLPB, HSCB, RHOT2, DMAC2, TRMT2B, NSUN4, MRS2, ADCK1, PCCB, GUK1, MYO19, RIDA, YARS2, NDUFB11, OXSM, HCCS, HSPE1, ALDH5A1, EXD2, MRPL50, ACO2, PLD6, ACAD11, MCUR1, DTYMK, MIMS2, TIMM29, HAGH, RPUSD4, APOO, ACLY, SLC25A15, TSFM, HADHB, UQCR11, NUDT19, CPT1A, YME1L1, MTERF1, C8orf82, TIMMDC1, ISOC2, TMEM11, MRPL20, TRUB2, DGLUCY, TWNK, TIMM21, OPA3, MTX2, NDUFS3, LAP3, BCKDHB, COX6A1, SERAC1, BCL2L11, NLN, MRPL51, SDHAF1, MAIP1, MRPS12, MRPL53, FKBP8, LONP1, NDUFB7, UQCC4, DDX28, SLC25A51, MIEF2, MTX1, LACTB, TUFM, HSD17B4, SOD2, D2HGDH, PHB2, NGRN, NDUFAF6, TST, DNAJC11, APOOL, SDR39U1, MMAA, PREPL, ACADVL, MARS2, SDHAF3, HDHD3, PDK2, MRPL1, CHDH, DIABLO, BAD, NSUN3, TXNRD1, MTFR1L, TXN2, DBT, LRPPRC, QRSL1, AASS, PAICS, TOMM7, ATP5PO, ATP5F1A, RAB24, ALAS1, BAK1, NDUFA1, ARMC10, PTCD1, AK3, COMTD1, CS, SLC25A44, SAMM50, SIRT3, ACAD8, OMA1, PIGBOS1, MRPL52, COX10, HTD2, TRMU, MRPL28, ACAA1, MRPS5, PGS1, CLPP, MT-ATP6, PDHB, SFXN1, SYNJ2BP, SLC25A25, PCCA, MT-CYB, DHTKD1, FTH1, PNPT1, MTERF3, MIMS1, LIAS, ACOT13, NDUFAF7, UQCRC1, MT-CO1, ACAT1, MRPS26, SLC25A26, DMAC1, VDAC2, RSAD1, COQ6, MRPS22, PXMP2, PRORP, THG1L, MRPL46, GTPBP10, SLC25A4, STOM, TARS2, PMPCA, SFXN3, MRPL54, GLRX2, MRPS18A, MRPS18B, MRPL10, SLC25A29, OAT, CHCHD10, MRRF, SDHAF4, PPA2, MCCC1, CMC2, SLC25A22, MRPS14, NFU1, PNPLA8, GPAM, MPST, NFS1, NDUFA10, QDPR, ATP23, GSR, LACTB2, ACSS3, MRPL24, MISO1, SLC25A1, TK2, HINT2, CCDC90B, STX17, ETHE1, TIMM23, MRPS27, MALSU1, MRPS28, PHYH, COX4I1, CHCHD4, PPIF, SLC25A19, MRPL9, CISD3, ABCD3, MTIF3, COQ8B, AGPAT4, SLC25A35, ATP5MK, SUCLG2, BCKDHA, DUS2, BNIP3, CISD1, ARMCX3, CYCS, TOMM6, COA4, TOMM5, PRDX6, SLC25A33, COASY, CHPT1, HTATIP2, NDUFAF3, CYB5R3, DMAC2L, ECHS1, SURF1, GLUD2, MTRES1, MRPL11, SMIM8, COX19, GLRX5, GLUD1, GCDH, CRYZ, TMEM186, SUOX, IMMT, ECHDC1, ATP5F1C, MRPL48, VDAC1, GSTZ1, DCXR, MRPL14, NDUFV1, NDUFB8, NT5DC2, MRPL15, PTGR3, HIBCH, SLC25A23, COA5, ALKBH1, MFN2, MTHFD2, LYRM1, AADAT, LIPT1, YRDC, FAHD2A, PRXL2A, ATP5PB, UQCC2, DNM1L, FOXRED1, NUBPL, TIMM17B, MTCH1, MMADHC, MMUT, ACADS, SARS2, SLC25A37, RBFA, OGDH, NUDT9, CAT, ATAD3B, NDUFC2, MTHFD1L, COQ7, MGME1, TIMM17A, TCAIM, MPC1, MCU, ARG2, CPS1, MT-ND4, PRELID3B, METTL8, METAP1D, MRPL2, GFM1, COX16, SDHD, COX8A, TMEM126A, PGAM5, NARS2, PLGRKT, ECI1, LYRM7, PPOX, MRPL40, ETFRF1, MIGA2, PCK2, GOLPH3, CLYBL, LETMD1, COX6B1, COA8, NDUFA12, SLC25A39, SLC25A36, DCAKD, TRMT1, PCBD2, PNPO, PHB1, ISCA2, MRPL3, FASN, MCEE, TOMM40, NDUFAF1, ACAA2, POLRMT, NUDT8, TMEM65, MAOB
